Source: Rummagene, which extracts columns of genes from supplementary tables. Genes are given as human symbols even where the study used another organism, and not in the table's order.

Genes (17): MMP3, CILP, VDR, ASPN, TIMP1, MMP1, GDF5, HAPLN1, PSMB9, IL6, FN1, THBS1, MMP2, ACAN, MT-CO2, IL1A, PRKN
Column: v1.xml-Table_2-Gene

Paper: PMC3655694
